Paper: PMC4271550
Gene lists read by software from the paper's tables and supplementary files (Rummagene). Names were converted to human gene symbols, whatever the organism studied; row order is not kept.

Column: mbo006142092st3.xls-Suppl_Table_3_UpstreamRegulator-Â_2000-2014_Ingenuity_Systems_Inc_All_rights_reserved
Caption: 0.00208 was one of the upstream regulators of genes identified in the network (see **Table S3**)  Upstream regulators of the differentially methylated genes shown in Fig. 2B  Table S3, XLS file, 0.1 MB
Genes (150): IFNA7, ADAM15, IL1B, FOS, IFNA14, MEF2C, BMP6, NXF1, PTN, MAP2K4, PRKCG, IFNA21, IL18, HIPK1, HOXA11, IFNA10, CYP2J2, HOXD11, CD70, RFX1, SCGN, TWIST2, AGRP, IL15, EWSR1, TUBB1, S100A10, TXK, MMP7, SPP1, IL1A, ACOX1, SLPI, HGF, CPE, CRH, HAS2, IL2, ITGAL, MAPK1, SRRM1, SMARCA2, TFAP2C, MRTFA, IFNA16, PSEN1, TNFRSF1A, TGFBR2, HDAC1, CSK, IFNK, HNF4A, IL1RN, KHDRBS1, EPAS1, IGF2, GPNMB, RHO, MAP2K5, TLX3, DHX58, IFNA4, SERTAD2, PRDM8, ITK, SHC1, PRF1, NTF3, RNH1, GLI1, PTEN, USP6, IFNA8, ACE, PLA2G2A, REST, RIC3, APP, SOCS1, PDE10A, MMP3, TBXT, IRF1, FRK, IRF9, RELA, SMARCA4, BCL6, KRAS, RET, CTNNB1, IFNA17, MAPT, MAPK10, IFNA6, CCL1, MED1, NFIA, RAB27A, PECAM1, RFX2, GFAP, GPBAR1, HTT, TCIRG1, IFNG, MME, CORT, FOSL1, TNF, FGF2, CASP8, SLC6A3, SCP2, PRKACA, ZMPSTE24, CXCL12, IFNA5, CCNE1, IFNW1, LGALS9, POSTN, SYVN1, HDAC7, CHRNA4, TACR1, WNT5A, PRKAR2B, APC, MAPK7, JUN, MIF, MRTFB, MALT1, EHHADH, PAG1, FGF7, ATF4, PARP9, BDKRB2, CAST, NUPR1, BCL10, SMARCD3, CREM, RAF1, WWTR1, OSM, TGFB1, NTF4

Column: mbo006142092st2.xls-Promoters_filtered_p0_05_FC1_5-Supplemental_Table_2_Differentially_Methylated_Promoters_Average_Fold_Change_cut_off_1_5_p_0_05
Caption: group than in mothers with higher levels of Bacteroidetes and Proteobacteria (HighBact group) (see **Table S2**)  Differentially methylated promoters compared between two groups of mothers, HighBact and HighFirm  Table S2, XLS file, 0.3 MB
Genes (688): NMU, PCDHB12, CNGA2, TCEANC2, RFFL, BRIX1, SLC2A13, FAM120AOS, BAALC, SHC2, EPYC, USP4, CFHR3, GRK4, DDX3X, THUMPD2, DUX4, TAOK3, SP3, PITHD1, CYP4A11, BRI3BP, PRPF40A, TTC21A, RNF150, TMEM59, PSMC3IP, FOXE1, SLC20A1, LRTM3, PATZ1, FASTKD4, LMNA, HIC2, ZMIZ1, FEN1, EIF2S1, FKTN, CXCR6, TOX3, GK5, TXNDC9, DDN, MTNR1A, SEMG2, TMT1A, GPR4, PACSIN1, TREML1, ENHO, TTC19, EIF5B, GMPPB, ZBTB38, GPR18, FYN, PLD4, ACSF2, COL18A1, ARSI, CSMD1, C21orf91, SURF2, PRDX5, HAVCR2, FBXW11, ARFIP2, REEP3, TUBB2A, GUCA1A, PPA1, KLHDC4, MEF2A, ADNP, GDF1, IRF2, ZNF20, CNTNAP5, PEG3, NRG3, LCP2, MTMR10, RAB11FIP3, EEIG1, DNAJC9, TOP1, FEZ2, DDX25, DXO, CADM2, ARRDC1, ARHGAP25, PSMC2, SIX3, RAX, GBA2, DYRK4, SIGLEC16, FAU, C12orf42, EIF4A3, PTPRZ1, PRKAR2B, MYEF2, FXR1, PNRC2, ATP5ME, ANK1, KYNU, PSG9, HTR3E, TMEM151B, GNPTG, MYORG, PSMA2, USP36, LCN10, UTP3, GPR162, OSBPL8, CCR8, ICOS, DLEC1, PTPN6, SPINK8, RIPK3, TIGAR, LRRC27, TIGD4, VAMP4, SIN3A, TRAPPC6B, CCDC43, INAFM1, JOSD2, MRPL49, HOXA11, AKAP8L, KLHL9, PLCXD3, NAB2, DCC, DCUN1D3, FOXH1, DUOX2, CD34, ZIC5, DIO2, MRPS18C, ZSWIM7, EFNA3, IVNS1ABP, HIBADH, CTDP1, NEGR1, FNDC11, ANTXR2, CLTC, LBR, BMP7, MMP10, DBX1, GSTT4, SETD7, SFTPA2, PDE10A, UBN2, KIAA1549, POFUT1, SPG21, KLHL27, RYR3, MIS12, SLC19A2, PLSCR5, CD44, URM1, ZNF618, WWC2, FCRL4, INTS12, ZNF584, FBXW8, CCNQ, GIMAP1-GIMAP5, AIFM1, NPAS3, PARK7, LRRN1, IP6K1, RAB4A, JTB, RIOK1, MPHOSPH10, PSIP1, FBXO8, COL3A1, CACNA1A, THOC1, AZGP1, YBX3, B4GALT2, FLAD1, PSMG1, CERS1, SMIM8, TMEM273, ABRAXAS1, PRR20C, INSIG1, DARS1, NEUROG3, PBOV1, SLC6A1, PRR22, PP2D1, PCGF5, VCPIP1, DNM1, MEX3A, PRR20D, ARMH4, GRID1, DAP3, SHMT2, GPR83, OR10K2, RBPJ, MATN4, DNAI7, PDS5A, ZNF292, PRR20A, SIX2, MAP4, PHF3, PURA, SYT7, CHMP1A, CD63, PCGF2, RNF139, DERL3, FCHO2, ISOC1, SNTG2, METTL5, TTC13, TRMT5, LGI3, MDGA1, NEU1, DNAAF9, AFAP1L1, ITGA7, MRPL14, BAG6, OR11H1, DTHD1, FERMT3, GPR149, MRPL32, TAS2R16, DHRS3, RPL23A, ADAM28, OR4D11, APBB3, NIT1, AHI1, ODR4, CFAP276, SERINC3, HYAL3, MBOAT2, SERPINE2, IL6ST, XXYLT1, OR6A2, DOCK4, GABRB3, WDR26, SCD5, PDC, KIF1B, IL11, BAIAP2, ATL2, B3GNT9, USF1, SPIC, ZNF440, ARL6IP6, EVC, UBE2T, LRRC4, RNF25, TMEM50A, APOBEC2, ABTB2, WDR36, SNX30, DEF6, NPDC1, UGT2A3, ACOT7, USP20, YEATS2, CWC22, ICAM5, POM121, MICB, FOXD1, TPH1, ETV4, ATP5MC3, HEG1, GIGYF2, UMPS, KLRK1, NOL7, ADAR, HSPBAP1, INPP4B, CHERP, COPG2, MOAP1, CAVIN4, HCFC2, UQCR10, SLC39A9, GPR153, KPNA2, IFIH1, TRMT112, UBE2W, ZBED11, THUMPD1, KLF11, MRPL46, CPXM1, ZNF429, FMO5, IL9, PPP1R3D, LRRTM4, RPUSD2, PPIAL4C, DRC10, RBIS, PRDX2, ZC3H6, ACD, UFD1, ZNF385C, ASAH2, CELSR2, FAM78B, ID1, DCHS1, MARK1, CXCL13, CYP4Z1, HDAC3, TMEM215, TIMELESS, KIAA0513, PRRC2C, PKDCC, CEP15, TUBA8, THNSL1, ITGA9, NFATC3, MOB3B, PARD6A, CLCF1, OSM, TPCN1, BMP15, HPCAL1, EPS15, MRM1, IDI1, TMEM64, PLXNB1, SNAI2, POLDIP3, SPAG9, COL27A1, STIMATE-MUSTN1, LTBR, MTFR1, PASK, OSGEPL1, TMEM43, ENTPD4, CREB3L4, ZDHHC12, KCNIP1, ZNF827, DENND2D, WDHD1, MGMT, ANO10, TAC1, CCDC107, TBATA, CAMK2N2, ZFYVE26, PPP1CC, NAT1, NCOA6, DCDC1, GRAMD2B, GOLGA8A, LUZP1, SLC2A4RG, UTP4, SERPINB1, NDUFS1, LRRC26, RNF41, ETDB, SAMD7, GIMAP1, LOX, ADH4, SAMD15, TARS1, STIMATE, PCDHA11, CFAP47, SLF2, SMYD2, CCDC102B, TMEM116, DENND4C, SLAMF7, SCAPER, CALHM4, MRPL12, PHF12, GBP1, PRMT7, VCPKMT, DEFB109B, ZIM2, ABRACL, ZNF143, P2RY14, RETSAT, STRIP1, PKD2L1, SENP3, RNF34, DNAI1, ANGPTL5, HNRNPA2B1, FHOD1, BHLHE22, DPF2, PDCD2L, CHRAC1, FAM135B, RPAIN, PRR12, GJC3, IFNA6, LHX9, MTRF1, PXN, PPFIA1, IFT122, EGR1, ZNF598, HNRNPDL, FAM81B, PHTF1, XRCC5, SOWAHA, ARV1, MRRF, APOL1, TARS2, SLC50A1, ZFP1, S100PBP, LCE6A, LY6G6C, CACNB1, PEX5L, MTCL2, PIN1, EDN1, TRPC1, GPR148, GTF2H3, XKR7, SVIL, SRD5A3, ZDHHC13, TPR, RIMKLA, CETN3, CTNNA2, WNT5A, ASIC1, TBCK, H2BC21, UBE2R2, IL37, CAPSL, TERF2, SCYL1, HOOK3, UGT3A1, E4F1, BAG1, FAM227B, SCG5, STARD10, BICDL1, NTSR1, MZT2A, KCNT1, PLAC8L1, OR5L1, WFDC10B, MCUR1, TTC5, AP1S3, RNF170, ADRA1A, TMTC2, ASCC2, SAXO2, KLHL23, NTF4, ZNF736, VWA5B2, RRAGA, KLRF1, MCEE, ICOSLG, OR51E1, CALU, CD101, TES, IMMP1L, VWA7, KRTAP7-1, LCA5, PDK2, NTN3, DOLPP1, CDK10, LZTS2, MAFG, METTL4, SYMPK, MLLT6, ATXN7L1, RCHY1, PEX11B, HTR5A, ZNF304, ACTN3, MAMSTR, AKT1, HDAC4, SUPT3H, LCE1C, GDAP1L1, HBD, RLIG1, B3GNT7, FIBCD1, JCHAIN, PCGF1, ZNF460, EXTL2, BBS4, RPRD1B, PILRB, ZNF420, PPP1R13L, NME7, LGI4, BTBD8, BRD10, FBXO38, NUSAP1, MARCKS, OLIG1, GYPA, SLC35E2B, SF3B6, MPND, ARHGAP31, CATSPERG, HERPUD2, RSPO1, TRAF3IP3, CLEC2A, KCNIP4, OTUD7B, SRSF1, CTRB1, SLC49A4, LGALS9C, KLHL8, PAOX, MYL12A, PC, ACAA1, SIGLEC15, TMEM176A, LMOD1, PRR20E, KCNA6, FBRSL1, ZNF592, CENATAC, PRR20B, CCL11, USPL1, PGAM2, OR8D1, NXNL2, LPP, CTNND2, NTS, CHRNB2, OPCML, CFAP206, FAM120A, VSTM4, TAGLN3, DELE1, PRPF31, PNO1, VPS13C, EPCIP, TNFSF10, IDH1, KHDRBS1, SLC35F1, ANGPTL1, DNAAF10, TRAPPC13, IK, PLEKHO2, IAPP, SAMHD1, SOX2, IRAG2, DYNLRB1, REG1B, KCNG4, NOXA1, TBL1XR1, CASKIN2, CALCR, SLC30A7, GPC6, PKN2, CALCRL, OR2S2, NUDCD3, AGTPBP1, PITPNM3, HSPA1B, CXCR4, GNA14, SCEL, TNNI3K, LCT, NR4A3, SURF1, TYW5, RNF182, STAT1, ANKRD13D, TBXA2R, TFAP2A, ARL5A, ENAM

Column: mbo006142092st2.xls-Genes_from_Figure_1B-Supplemental_Table_Differentially_Methylated_Promoters_of_the_genes_from_Figure_1B
Genes (50): SLC20A1, FMO5, MARK1, TBXA2R, ENTPD4, ASIC1, DIO2, MEF2A, NEGR1, CD44, PTPRZ1, PARK7, TNNI3K, SCD5, KLF11, CCR8, NEU1, HEG1, LMNA, ID1, RBPJ, ACOT7, AGTPBP1, IRF2, SLC6A1, TUBA8, DEF6, SERINC3, HAVCR2, PDC, ANTXR2, TUBB2A, FYN, NTS, MMP10, FAM78B, KCNIP4, LOX, MAP4, FOXD1, CHMP1A, IFIH1, RNF139, TAC1, USF1, CHRNB2, LBR, ACAA1, OSBPL8, ASAH2
